Paper: PMC8787225
Source: Rummagene, which extracts columns of genes from supplementary tables. Genes are given as human symbols even where the study used another organism, and not in the table's order.

Column: Data_Sheet_1.xlsx-STable_2_DEG-Supplementary_Table_2_1150_up-_and_down-regulated_differential_expressed_genes_upon_GATA2_activation
Caption: expressed genes and collected for further analysis. Batch effects introduced by different sequencing protocols (**Supplementary Table 1**)  Click here for additional data file
Genes (1139): HAGHL, RNF144B, TXNRD3, PAX5, CTSL, ETS2, LACTB2, RBL1, RAC3, PGAP6, CLC, EIF4EBP1, PPFIBP2, SCD, ARL17A, TESPA1, TPCN1, ST3GAL6, TYMS, CD84, TMEM237, LILRA2, CEP112, PON2, TENT5A, RXRA, BAALC, CTU1, LRP1, JAKMIP2, LRATD2, FCN1, JAML, ANKRD9, CIB1, LDLRAD4, HSPA5, TOMM40L, CORO7, NT5E, RHD, NR3C1, CISH, DOK4, NHERF1, P4HA2, SLC35E3, PRSS57, DAAM1, ADGRE1, EFHD2, NFIX, ZNF628, RIMS3, BLOC1S4, CFAP119, NUDT19, TLR1, CCL5, CD1C, SUPT3H, BMP2, SERTAD1, ZC3H12C, SLC33A2, EBF4, PLK4, TTLL12, TUBB4B, RILP, VSIG10, NID2, KHDC1, MAPK12, GINS3, ISOC2, MAN1A1, MSRB1, ARAP2, PWWP2B, CECR2, AFDN, SERPINB1, THG1L, ID2, GPR162, SSH2, CEP55, CACNA2D2, GJC2, FAS, ZBP1, CCL3, SHROOM3, STARD5, GBP2, HEXIM1, PRXL2A, GGT7, MRPL33, SELPLG, CCL28, USP49, PYGL, NEK3, SLC6A16, MYLK, CPOX, ANO9, GCA, SCX, RELL1, FIGNL1, USP28, SLC2A6, PODXL2, EXT1, IMPA2, CAMK1D, PHYH, GADD45GIP1, ZNF699, IL2RB, PLCB2, SMC4, RGS10, RCL1, ABHD4, ARG1, PRORP, PBX4, TEX30, RHPN1, TSPAN32, MME, IGLL5, GPR135, CLEC12A, NFE2, KLF11, CCDC85B, PTGS1, CTSZ, ALDOA, RITA1, LRIG1, MCRIP2, BIN2, INPP1, TMEM273, DAPK1, TGFB1, PCDHGB7, PCLO, HRK, ENPP4, CEBPD, KAZALD1, MEGF6, PACSIN3, EZR, ABHD5, COTL1, DIAPH3, EBF1, CIT, RAB31, ZNF844, TMIGD2, SCN4A, RASD1, NOXA1, PCYT2, BTBD19, MLC1, PIK3CG, RGS1, CKAP2L, STAT4, NAA80, PPFIBP1, INO80C, ATG2A, ACBD7, METRN, DOK2, PFDN2, AKR1C3, SLC39A3, BMAL1, SPATC1L, GSTCD, EPHA7, DNAJA4, JMY, SYNGR2, ACSF2, TYROBP, APOBR, RIPOR3, ISG15, DHRS7, MCM10, HNRNPLL, ALAD, TYMP, NEU1, PPP1R15A, ZNF441, SIK1, C5AR1, LYN, TMEM170B, WASHC4, CCDC159, SOCS3, TANK, DOK1, C12orf75, CCDC57, TTC9, GLI3, LPP, GRINA, CITED4, NHLRC4, LILRB1, SLC22A4, SCO2, LRRC25, STAMBPL1, HGSNAT, IER5L, TMEM236, GRAP2, S1PR2, SMAD2, VPREB1, CCN2, FAM3C, SLC15A3, LCN10, MCOLN1, ITGAX, LYSMD2, FAXDC2, SSBP3, DUSP23, KCNN4, ZFP28, RTP5, SDHAF1, DMC1, PNKD, LHFPL2, NRIP1, HSPE1, CKAP4, NDC80, RGS18, NATD1, SGCB, ARPP21, FAM110A, SLC45A3, KIF11, MEST, APOBEC3B, EEIG1, MS4A6A, MMP9, CCL3L1, CEBPB, BAG3, KCNH2, SNTB1, CSF3R, SMOX, ZNF217, NPDC1, PHF13, SLAMF7, BCL9L, PIP4K2A, PLEK, GRPEL1, TNF, CD24, CHST15, PLCXD2, ENDOG, HCAR3, SPTBN1, S100A9, CEP128, CTSG, CLIP4, IRS2, CDK6, LIMS2, LRRC1, PRR5, DHX32, QSOX1, CELSR1, MELTF, RCAN1, CD9, GLUL, FKBPL, NICOL1, ZNF736, PCBD1, LGALS3BP, REEP3, ANGPTL2, BST1, MXD1, C1QTNF4, DNASE2, TAL1, TOR4A, PCDH9, DPYSL2, TTC38, NECTIN1, GINS2, TBC1D16, TOB1, KCTD12, S100A12, COX8C, MROH6, TBC1D2, AGL, EPOR, MNDA, ZNF114, FAM124B, HDHD2, UPP1, DHFR, ANPEP, SERPINI2, ORAI1, EVA1B, ZNF471, RGS2, RAB11FIP5, TRIB1, DICER1, SERPINB6, TLCD5, PAQR7, RAB20, ALDH7A1, HGF, OCIAD2, TMEM71, UBE2E3, CCND3, STIM2, PLD4, GADD45G, HERPUD1, TXNIP, SGSH, NAT14, BRME1, HSBP1L1, SYNE3, PDZK1IP1, MFSD2B, KNL1, EID3, SIGLEC10, IFIT2, ARRDC1, NDFIP1, CREG1, LTC4S, RPL39L, GLDC, PAXX, LGALS1, ADGRG1, KLF1, FUCA2, ASPM, CSRP2, ZFP3, FAM111A, LY6G5C, VAMP8, F2R, NFATC4, CD300LF, PDE9A, FLT3, SYT11, ZCCHC7, E2F2, APOLD1, MILR1, BRCA1, HMOX1, CAMK1, VAT1, SAMSN1, PLVAP, MTX2, KDM6B, CAMSAP2, COL24A1, FGR, LRFN2, AIRIM, MPO, POPDC1, C5, MGAT3, HCST, FZD8, MMP8, SETD7, NAV1, TMEM263, NRGN, EME1, ST3GAL4, TMOD1, RYK, KEL, EPHB3, NIPSNAP3B, SPIB, SLC29A1, RASGRP4, MAP3K8, CSKMT, FAM20C, GBP5, TCL1A, PPP1R14B, MDM2, CTSW, PTPN7, PTPN14, MS4A1, S100A6, NPL, ZNF438, NT5C, BANK1, FTH1, ECE1, ALG10B, NOTCH2, OVCH2, PPBP, TOM1, NHERF2, CDCA7, SNAI1, CAMK2D, TIFA, PLAG1, TESC, ICOSLG, SH3RF3, DENND3, ITIH3, TRIB3, GAS2L3, ETV5, BCAT1, SPRED1, CBLN3, SUSD1, TAPT1, NIBAN3, MYC, TRAF1, TOP1MT, PIMREG, GRAMD4, DYNC2H1, SPTLC2, MNS1, EMP2, CD63, IFRD1, GALNT3, CTSD, TIMELESS, AGPAT2, DIPK1C, DYNLL1, RARA, AVPI1, CCN3, DENND10, TIAM2, SLC16A3, CXCL8, NETO1, PARD3, LRP8, PNP, NLGN2, OSM, CHML, POMGNT2, POLQ, BLVRA, CTSA, PANX2, ADISSP, BRCA2, AOAH, PPOX, HES6, EXO1, MEI1, IRAG1, ZGRF1, KIRREL1, HELLS, CXCL16, TLR6, SNX10, MND1, RTTN, TGFBR3, POLR1F, ACVR2B, PHACTR2, RAB44, KANK2, TOX2, NOCT, CFD, LRRC61, FSTL3, AASS, HSPA2, RNF141, CD14, MS4A3, CXXC5, LRRC8C, PLBD1, PPP1R16A, PRTN3, BARD1, CD36, SLC2A5, CCDC150, FCGR2A, NMT2, GDE1, PTCH1, LYL1, TST, B3GNT7, LOXHD1, GRIK5, PHKG2, PIP4K2C, TNFSF9, GNAZ, PGLYRP1, MAFB, ECM2, LRRK2, ISYNA1, RRS1, LEF1, PLTP, ALG10, PNMA1, FURIN, DTL, PRR22, SEMA4C, HK1, HACE1, KCNK12, NFKBIA, GPRIN1, CKLF, PTPRJ, FGFR1, CD22, ERMAP, TMEM216, ATP6V0A1, SLC6A9, S100A11, IQGAP3, UGT3A2, MT2A, COL5A1, CD4, TRIM44, NAPRT, MYO7B, XRCC2, FNDC3B, NCAPG2, PMEPA1, CHEK1, NEIL1, NAMPT, EMILIN2, IER5, CORO2A, ZNF219, BCL2L11, APOBEC3A, PDGFA, HVCN1, RHOBTB3, FRAT1, RAD23A, FHIT, WDR62, TCF4, RIDA, RNASE6, HK3, CDC6, CEACAM1, GNB4, TEP1, DUSP5, MYBL2, TSPAN9, RIN2, AKAP12, CDK14, IRF7, RGCC, GEN1, SOCS1, FAM117A, STK17A, DYRK1B, RETN, MKI67, CITED2, GPR183, TNRC18, GABPA, MEF2C, MYO10, FOSB, SPON2, ATXN3, CLEC14A, NT5M, C18orf54, INSR, GMFB, N4BP2, DMTN, FANCI, TOP2B, YPEL1, PXDN, PCDHGA11, JUN, ARL2, NINJ1, GCSAM, PARP15, AFF3, CHAF1B, SHCBP1, LY6E, PI4K2B, COL9A2, TXN, ADGRG5, B4GALT5, USP43, NOL4L, SIGLEC15, ODF2L, MYO1B, TMEM150A, ZNF730, CKB, ITGA2B, KNTC1, MYEF2, GOLM1, HAVCR2, MINPP1, MMS22L, SLA2, B3GNT5, HMHB1, SLC35C1, NPY, NRP1, FMNL3, NME4, ZNF443, GFUS, SLC30A4, SERPINA1, GATA3, SH3BP1, PTK2, TCF19, RAB5IF, TSPO, NPM3, NME3, SPINK2, ITGAL, LAPTM4B, FBXL15, ZNF793, PSTPIP2, HYAL3, ITGAM, PRDM1, ZNF704, ACHE, ERBB2, HSPD1, CLDN12, ALOX12, CDIP1, DEPP1, CRY1, AFAP1L2, CIDEB, PARP2, MOB3B, HSPA1B, TRAF3, APCDD1, ZNF423, CD109, PYCR3, CCL17, SNAI3, CDC34, ATXN1, OASL, E2F1, FCER1G, RIN3, CD83, SMIM14, SNX32, BCL7A, LILRB3, NOD2, CD244, STK11, ZNF354C, JMJD1C, BICDL1, SERHL2, TICAM1, RGL1, UHRF1, KIF16B, TFRC, SLC15A2, UBAC1, CD302, BTBD3, TMCC2, SORT1, KCTD15, CASP8AP2, HLX, ATM, APP, CYBRD1, ZBTB7A, ZNF772, WDR49, ARHGAP29, CD151, LYZ, OGFRL1, MLLT3, MRC1, C1orf198, ASAP2, SLC16A14, CMTM4, MAST4, LCN2, FOLR2, CARHSP1, FRMD4B, PLEKHG1, NLRP12, IL18RAP, TLR10, KATNAL1, ELOF1, ANXA9, SLC7A7, FBXL4, ADARB2, ID1, AZU1, GCLC, HABP4, DNAJB1, SAMD10, ADM, PCCA, SUN1, KCTD11, TOP2A, FGFRL1, NMB, CYRIA, RAG1, WDR74, PDE4A, SLAIN1, DUSP1, EGFL7, SSX2IP, SLC43A1, SRGN, DDIAS, FERMT2, RFC5, PRDX2, GABARAPL1, KLHL21, NR2F6, MYLIP, FRAT2, MTMR4, DTX4, EIF4A3, EXOSC4, MRTFB, ZFP36, PGD, HEBP1, G0S2, PTGDR, SPACA9, ANK1, ATF3, CEBPE, MYO1F, ARL17B, DSG2, TRIM38, BMP2K, FAM135A, DEK, RASL11A, CST7, LACTB, TMEM63B, MEF2A, TIAM1, SPSB2, E2F7, CHST12, OAT, PLBD2, PIWIL4, SNAPC2, S100A8, DUSP26, ZC3H12A, FZD6, MYPOP, PTPN22, VCAN, PRAM1, SESN2, BSG, SCHIP1, FHL3, LCN6, SOCS2, WDHD1, ORAI3, CDC25A, THBS1, PDF, S100P, ERN1, ATAD5, ZEB1, PHLPP1, CTTNBP2NL, SSBP4, ITGA4, ZNF695, BACH2, KIF26A, CHAC1, RGS9, SMC2, QRSL1, LGMN, MAP2K7, METTL26, NCAPG, NT5DC1, SLC30A1, ACSM3, ARHGEF4, IRAG2, RAB3D, SDK2, NRXN3, CYB5A, SLC40A1, ABTB3, AXIN2, ARHGAP42, MFSD2A, GADD45A, SIPA1L2, IRAK2, CRIM1, FTL, TMPRSS15, TFR2, LRRC20, YPEL4, STXBP2, GINS1, MICAL2, LIMD1, CSF1, MRPL24, CCDC78, HSPA1A, INSL3, CBX5, FHDC1, SLC2A1, ATAD2, ENAH, ZC3H12D, ANKLE1, PRR5L, NEMP2, BLVRB, CDC45, CPNE7, SMO, GADD45B, ARL4D, BRIP1, UROD, SQSTM1, SDK1, RAPGEF5, WDFY3, SLC6A6, GRK3, FMNL2, ELMOD2, NBEA, DNPH1, DPM3, TENM4, UAP1L1, APBB1IP, CORO6, HSPH1, TPI1, C5orf34, ZNF331, CMTM2, ESCO2, PADI4, ELANE, GPR176, NGFR, GRID2IP, IRF5, POU4F1, SMC6, WDR76, PIGQ, GALE, ARL4A, USP20, MAPKAPK3, DPM2, PXN, POGLUT3, RUNX3, FAM174B, KLF7, UFL1, PLPPR2, ANXA1, MAP1LC3A, SLC9A1, PKN3, RANBP10, ELOVL6, MSI2, LSM10, SYNJ2BP, SPHK1, ADRB2, UBL3, FKBP4, ALAS1, ZNF469, DDIT3, SV2A, KIF24, EXOC6B, TRH, TP53I11, GCAT, SPRY4, STOM, RECK, ZNF624, ZNHIT2, TRIM46, CHURC1, FOSL1, SPNS3, ABCC4, ANTKMT, RUNX2, RASSF10, LILRA5, EFNB2, MRPS34, CYSTM1, ERFE, CMBL, ENO2, LTBP3, WIPI1, CIMAP1B, PUS10, MRPL12, ZNF519, HSPA1L, ELL, ERLIN1, HAGH, RNASE2, PARVB, TALDO1, CEBPA, RAB40C, DOCK1, GPR137C, ZNF367, AUTS2, TUBB1, ABHD11, FN3K, TRIM2, TICRR, IFI6, LTF, ARHGAP5, LGALS3, MCUB, NFE2L3, DEFA3, HBQ1, ITPKB, HDAC9, RAD51AP1, C8orf82, TES, PLEKHA5, BATF, TMEM217, UBASH3B, PPP2R5B, ADGRG3, SMC1B, FIRRM, CST3, CDKN1C, CYB561, BCL2A1, HMBS, GOLGA8A, TPRN, AREG, HAL, CLSPN, ARHGAP18, TUBA1C, SIRAL2, OSCAR, OAF, S100Z, OTULINL, DLL1, PLAUR, C19orf18, RELL2, ATP8B4, GLIPR2, TMEM8B, PLK2, GALNT11, VMP1, GMPR, SLC36A1, MTUS2, ZNF318, MYB, IER3, MGAT4A, PLAGL1, ESAM, JUNB, FUT8, FAM111B, GPR137B, EHD1, PLEKHG4B, STX11

Column: Data_Sheet_1.xlsx-STable_3_Lineage_Markers-Supplementary_Table_3_Lineage_specific_markers_commonly_tested_in_clinical_diagnosis
Caption: expressed genes and collected for further analysis. Batch effects introduced by different sequencing protocols (**Supplementary Table 1**)  Click here for additional data file
Genes (5): MME, CD79A, MS4A1, CD19, CD22

Column: Data_Sheet_1.xlsx-STable_3_Lineage_Markers-Unnamed_1
Caption: expressed genes and collected for further analysis. Batch effects introduced by different sequencing protocols (**Supplementary Table 1**)  Click here for additional data file
Genes (12): CD36, CD33, FCGR1A, FUT4, ITGB3, MPO, CD14, ITGAM, ITGA2B, ANPEP, KIT, TFRC

Column: Data_Sheet_1.xlsx-STable_4_GATA_Targets-Unnamed_2
Caption: expressed genes and collected for further analysis. Batch effects introduced by different sequencing protocols (**Supplementary Table 1**)  Click here for additional data file
Genes (310): AHSP, RUSF1, SYNE3, CENPM, PGLYRP1, ADA2, TAS2R43, TOMM34, CREBL2, UBA5, COX4I1, LACTB2, LGALS3BP, ARG1, ACTL6A, COX18, CPOX, ITM2A, TPST2, VPS26C, KTN1, MAP3K2, CLEC2B, ICAM4, STXBP2, GPN2, MACROH2A1, PEX11B, PPBP, ZKSCAN5, CCDC51, ZNF468, ST8SIA4, SCAF11, FERMT2, NSUN3, ATP2A2, NPR2, CSPP1, AASDHPPT, NDST1, PPP1R15A, CXXC5, BAG3, HIVEP1, SMIM24, ZC3H12B, ING1, TMX4, CHMP6, RPL22L1, PFDN1, ZNF582, KCTD7, TCP11L2, GCC1, RGMB, SH2D4B, HNRNPH1, GHRL, NAB1, RNPEPL1, GNPDA2, ZNF91, UTP11, EPOR, TMEM154, DIAPH2, KRTCAP2, GYPB, APOBEC3C, P2RY14, SPTA1, SCAMP3, CALM2, RHD, ZNF652, ANKLE1, NAGK, IFIT1B, ENPP4, TXNRD3, CREG1, GLA, TBP, DTX4, HNRNPUL2, ABCB7, BCS1L, PPT2, LOXHD1, NUP35, ATN1, AP3M2, AGER, TOR1AIP1, CSGALNACT1, SPATS2L, HHAT, ACADVL, TNFSF4, ADD3, THEMIS, PLCG2, MNS1, GOSR1, MTRF1L, ZMYND11, ARTN, ANKMY1, AKR1A1, TAS2R46, SH3BP1, RAB11A, LCAT, DCUN1D5, CERS4, TAS2R50, AMPD3, CTDSP1, CAPS, PTTG2, TOX4, USP45, COLQ, TAS2R19, FASTK, PAM, IRF3, RFT1, RPA3, KLF1, IP6K2, DNTT, IL18R1, TBC1D14, SLC43A2, CFAP119, ARRDC4, EMC9, ERAP2, TMEM150A, PRPF38B, ATF6, HMBOX1, BRCA1, FAM13B, VCF1, CTCF, GCC2, RPL36A, MLC1, DPY19L1, FOLR2, TNRC6A, MYO18B, TRAT1, B3GALT9, MRPS9, GYPA, LIN52, GNB5, RNASE6, PTMS, ETFDH, MS4A3, NXT2, CSRP1, TMEM101, H2AC4, KLHL6, H2BC3, ARHGAP33, ADIPOR1, YIF1B, ESCO2, EPB42, TAF2, GGT1, LAT2, LPXN, ELOVL6, SLC37A3, FAM133B, TENT2, CARD11, TRIM45, AAK1, CLDN15, RECQL, WDR74, GNG2, DDHD1, SRSF1, CLK4, ZNF800, MAPKAPK5, NPM1, H2AX, NTNG2, FBXO9, MAP7D1, AP4S1, AP1B1, BIRC3, WDR27, BTK, SLC16A5, P2RY10, RHAG, MAGEH1, PSRC1, ETFA, S100A1, NANP, ZNF766, C2CD5, MPIG6B, LRRC70, ALDH6A1, TIGD1, CHPT1, RAD51B, TRMU, FKBP5, PEMT, C4orf46, RHBDD1, METTL2B, MTUS2, C1orf174, SFI1, GALK1, IRF9, GAB3, PSMC6, TNRC18, METTL2A, AGAP4, TTC32, GPAM, SREK1, MBNL2, PIP5K1A, CECR2, SEC61A1, RPAP1, PDE4DIP, SNAI1, ZNF566, SH3TC1, RPL19, ZNHIT3, CSKMT, ARHGDIB, LTF, CYRIA, APH1B, YIPF6, ALKBH7, SPTB, SPI1, HNRNPA0, PRR3, CCRL2, THG1L, DCAF12, NCK1, AKAP10, ZRANB1, SOD2, SNCA, CD4, BMP1, PYGO2, GRAMD2B, COX7C, KCTD13, C1orf122, COA6, ALAS2, ABHD8, UQCRFS1, PAN3, FDPS, KNL1, PROCA1, ST3GAL6, TMEM204, TAPBP, EXOC6, GYPE, IFT27, GAR1, SLFNL1, SMARCA5, MEF2C, SYCE2, RPL23, OGG1, CLEC4E, ARID1A, NAF1, RPL18, RPUSD2, TMEM216, NEXN, GLB1, H3-5, FER
